Paper: PMC10815468
Source: Rummagene, which extracts columns of genes from supplementary tables. Genes are given as human symbols even where the study used another organism, and not in the table's order.

Column: genes-15-00030.nxml-Table_1-Gene
Genes (124): NMUR2 GIPR RETNLB CRHBP SCG3 APLNR ADCYAP1R1 VIPR1 SSTR1 CBLN3 QRFP RETN CCK SSTR3 NMS NPPB MLNR CHGA AVPR1B AVPR1A NPSR1 INSR GAL NPBWR2 GCG EDN2 PRLHR NPPA GHRHR GNRH1 NTS NUCB2 PNOC AVPI1 PRL NMB CARTPT INS-IGF2 PENK EDN1 NPW CBLN1 LEPR UTS2 EDN3 PROK1 IGF1 OXTR PTHLH NMUR1 CALCA UBL5 NPY1R HCRTR2 TRH NMU RLN3 RLN1 AGTR1 AVP CHGB SSTR2 SSTR4 CRHR1 NPFF GRP NXPH4 SCG5 POMC ADCYAP1 PPY IGF2R TAC1 ADIPOQ CCKAR TRHR UCN3 CALCB NPY5R IGF1R CBLN2 PRLR PROK2 TAC3 SSTR5 PYY IAPP GHRL NXPH3 VIP UCN2 NPPC NPS NXPH2 NPFFR2 KNG1 GIP NTSR1 GALP SCTR NPY PDYN CBLN4 DBI CCKBR QRFPR NPY2R AGT CRHR2 GHRH LEP RLN2 KISS1 SST MLN NPFFR1 NXPH1 VIPR2 NMBR SCG2 HCRTR1 KISS1R GNRH2 GALR1

Column: genes-15-00030.nxml-Table_3-Gene
Genes (5): VIPR1 SCG5 GALR1 OXTR CCK
